Paper: PMC6594860
Source: Rummagene, which extracts columns of genes from supplementary tables. Genes are given as human symbols even where the study used another organism, and not in the table's order.

Column: v1.xml-Table_2-Protein
Genes (8): AMBP, APOA2, APOE, CFD, PON1, PSAP, PTGDS, SAA4

Column: v1.xml-Table_3-Protein; v1.xml-Table_3-Protein_1
Genes (6): AMBP, APOE, PON1, PSAP, PTGDS, SAA4
